Paper: PMC4151544
Source: Rummagene, which extracts columns of genes from supplementary tables. Genes are given as human symbols even where the study used another organism, and not in the table's order.

Column: IJE2014-743450.nxml--Cellular_processes
Caption: biology and signaling pathways implicated in the clinical-pathological characteristics of this type of cancer (**Table 1**)  Validated targets for deregulated miRNAs in ATCZEB2VIMLIN28KLF4LIN28ARECKPTENSMAD4
Genes (6): THRB, HMGA2, EZH2, BCL2L11, TIMP3, ZEB1

Column: IJE2014-743450.nxml--References
Genes (7): ZEB2, PTEN, KLF4, VIM, RECK, LIN28A, SMAD4
